Paper: PMC11337998
Source: Rummagene, which extracts columns of genes from supplementary tables. Genes are given as human symbols even where the study used another organism, and not in the table's order.

Column: curr-urol-18-087.nxml-Table_3-Gene
Genes (13): ATM ATR BRCA1 BRCA2 BRIP1 ERCC2 GEN1 MSH2 MUTYH NBN PALB2 PMS2 RAD51D

Column: curr-urol-18-087.nxml-Table_5-Gene
Genes (14): ATM BRCA1 BRCA2 CHEK2 EPCAM HOXB13 MLH1 MSH2 MSH6 NBN PALB2 PMS2 RAD51D TP53
